Paper: PMC4699908
Source: Rummagene, which extracts columns of genes from supplementary tables. Genes are given as human symbols even where the study used another organism, and not in the table's order.

Column: pone.0145843.s002.xlsx-Haines_Supplemental_Table_1-Unnamed_1
Caption: of up- and down-regulated genes classified according to their biological function is available in **S1 Table**  List of genes upregulated an downregulated in OLPs following 1d of treatment with the p38 inhibitor PD169316.(XLSX)  Click here for additional data file
Genes (55): ACSL3, ADAM17, ART3, AURKB, BMP4, CALY, CCNA2, CCNB2, CCND1, CDCA8, CDKN1C, CMTM8, CNKSR3, CSPG4, CSPG5, DLK1, EMB, EPHB1, FDPS, FYN, GAD1, GLRB, GP1BB, HMGB2, HMOX1, ID1, IDI1, IGF2, KIF22, KIFC1, KNSTRN, LCN2, LRRC42, MCM6, MT1A, MVD, NFKBIB, NPY, NUF2, PCLAF, PCP4, PNOC, PRIM1, PRKCQ, PTPRO, RFC3, RRM2, SCARB1, SLC15A4, SLC7A3, SPARC, SPC25, SPON1, SULF2, TACC2
